Paper: PMC4351165
Source: Rummagene, which extracts columns of genes from supplementary tables. Genes are given as human symbols even where the study used another organism, and not in the table's order.

Column: NIHMS624934-supplement-3.xlsx-168_genes_Down_in_High_DNMT3B-Table_S1b_One_hundred_sixty-eight_downregulated_genes_in_high_DNMT3B_expressers_each_test_is_at_P_0_001_and_FDR_0_01
Genes (166): ACSL1 ADAM9 ADAP2 AGFG1 APOBEC3A AQP9 ASAP1 ASGR2 ATOSB ATP6V0D1 B4GALT1 BAG3 BCL6 BMAL1 BTG1 C5AR1 CCR1 CD14 CD1D CD55 CD86 CD93 CDKN1A CEBPB CEBPD CIMAP1B CKAP4 CLEC7A CNIH4 CORO1C CPEB4 CPM CR1 CRISPLD2 CSGALNACT2 CTSH CTSL CTSV CXCL16 CYBB CYP1B1 CYRIA CYSTM1 CYTH1 DEGS1 DNAJC5 EPB41L3 EZR FAM107B FAM20C FBP1 FCGR2A FCGRT FOSL2 FPR1 FXYD6 GDPD5 GPR137B GPR84 HECA HERPUD1 HMOX1 HSPA6 IFNGR1 IFNGR2 IGF2R IL10RA IL17RA IL4R IQSEC1 IRS2 JAZF1 KCTD7 KDM7A LAPTM5 LGALS3 LILRA5 LILRB2 LILRB4 LONRF3 MAFB MALT1 MAP2K1 MAP3K3 MAP4K4 MAPK7 MARCKS MARCO MCUB MTF1 MTMR14 NACC2 NINJ1 NPL NTAN1 OGFRL1 OSBPL11 OTUD1 PDK4 PI4K2A PICALM PIK3R5 PLAAT3 PLEKHO2 PMM1 POR PPFIBP2 PRNP PSAP PTPRE RASSF2 RASSF5 RBM47 RHOU RIN2 RIPOR1 RXRA S100A10 S100A11 SDC2 SDC4 SECTM1 SERPINB2 SERPINB8 SGK1 SGSH SHTN1 SIRPA SLA SLC11A1 SLC15A3 SLC22A4 SLC26A11 SLC38A12 SLC43A2 SLC7A7 SMPDL3A SNN SNX18 SOAT1 SRA1 SRGAP2 ST3GAL5 STX11 TADA2B TFEB THBD THEMIS2 TICAM2 TLR4 TLR8 TMCC3 TNFRSF1B TOM1 TSPAN14 TUBA4A TYMP UPP1 USP3 VDR WDFY1 WIPI1 ZCCHC24 ZDHHC7 ZNF318 ZNF385A

Column: NIHMS624934-supplement-2.xlsx-195_genes_Up_in_High_DNMT3B-Table_S1a_One_hundred_ninety-five_upregulated_genes_in_high_DNMT3B_expressers_each_test_is_at_P_0_001_and_FDR_0_01
Genes (191): ABCC1 ABCE1 ADA ADGRG1 ADGRG5 ALDH18A1 ALS2 AMD1 ANGPT1 ANKRD27 ANKRD36B APEX1 ATP1B1 ATP8B2 AVEN B4GALT6 BAHCC1 BCKDHB BCL11A BCS1L BIVM BKGD BZW2 CAD CASP6 CBFA2T3 CCDC125 CCNB1IP1 CD244 CDCA7L CDK6 CEP290 CEP41 CEP43 CEP83 CFAP36 CFAP68 CHST12 CLIP2 CMSS1 COL24A1 COQ4 CPXM1 CREB3L4 CSPP1 CSTPP1 CYTL1 DDX10 DENND11 DNMT3A DNMT3B DPH5 DPY19L3 DPY19L4 DTD2 EFHC1 EHBP1 EMID1 ENOSF1 ERMP1 EXTL2 FAIM FAM216A FAM229B FAM234A FANCL GATA2 GCDH GDF11 GMDS GUCY1A1 HACD1 HIBADH HIBCH HSD17B8 IARS1 IGLL1 IMMP1L IMMP2L IMPDH2 INTS13 IPO11 IPO5 IRAK1BP1 ISYNA1 ITGA6 ITGB3BP KAT2A KATNB1 KPTN L3HYPDH LARS1 LMAN1 LRBA LRRC34 LRRC70 LYRM1 LZTFL1 MAP7 MAST4 MED12 MEGF6 METTL8 MIB1 MLC1 MNMIP1 MRPL45 MRPS27 MSI2 MYO5C NARS2 NIT2 NLK NME7 OCIAD2 OGT ORAI3 PAICS PARP1 PEMT PFAS PHF14 PKD2 PLA2G12A PLAGL1 PM20D2 POGLUT2 POLR3D PRKACB PRKCQ PUS7 QPRT RAVER2 RHEX RNF125 RPAP2 RPP40 RSL1D1 RXYLT1 SAMD13 SCARB1 SCCPDH SINHCAF SLC12A2 SLC17A9 SLC39A10 SLC9B2 SMYD3 SOX4 SPATA7 SPNS2 SRBD1 SSBP2 STN1 STRBP STX17 STXBP5 SUPT3H SV2A SYNJ2BP TARBP1 TASP1 TCEAL1 TCEAL4 TESPA1 TEX30 TFB2M TIA1 TIE1 TM7SF3 TMEM220 TMTC4 TP53BP1 TRAF5 TRMT13 TSC22D1 TSEN2 TTC3 TTC7B UNC119B WT1 ZBTB8A ZC3H8 ZDHHC23 ZNF138 ZNF22 ZNF512 ZNHIT6 ZNRF1 ZRANB2 ZSCAN18
